Paper: PMC4857411
Source: Rummagene, which extracts columns of genes from supplementary tables. Genes are given as human symbols even where the study used another organism, and not in the table's order.

Column: 12864_2016_2664_MOESM2_ESM.xlsx-Sheet1-GENE_NAME
Genes (48): ABCB9, ACTBL2, ANKUB1, ATF3, BIRC3, C2CD3, CD109, CD46, CFAP144, CHCHD7, CHD9, CYP26B1, DAD1, DLG2, DMRTA2, DNMBP, FADS1, FBXW7, FOXL1, GADD45A, GML, HGFAC, KCNC2, LRRN3, LYRM1, MAMDC2, MDM2, MKLN1, NECTIN1, NTRK2, OSBPL3, PEX5L, PI4K2A, PIGC, PLXNB1, PSTPIP2, PTPN14, SOWAHB, SOX2, SPATA31D1, SUGCT, TKT, TLR3, TMEM250, TMOD3, TNFAIP3, TONSL, WNK1
